Paper: PMC4286755
Gene lists read by software from the paper's tables and supplementary files (Rummagene). Names were converted to human gene symbols, whatever the organism studied; row order is not kept.

Column: bt-23-90.pdf-2-Unnamed_2
Genes (10): CCL2, CCL5, IL10, IL13, IL17A, IL2, IL3, IL4, IL5, IL6
